Paper: PMC3567087
Gene lists read by software from the paper's tables and supplementary files (Rummagene). Names were converted to human gene symbols, whatever the organism studied; row order is not kept.

Column: pone.0053855.pdf-0-Unnamed_0
Genes (10): C2, C3, C4A, C5, C6, C7, CD80, ID1, NDUFA2, PLEKHM1

Column: pone.0053855.pdf-1-Unnamed_0
Genes (37): ACADS, ALDH2, ALDOA, ALDOC, ANXA4, ANXA5, ATP5F1A, CACYBP, CAPZB, CASP3, CMPK1, CORO1A, DNAJB11, ECH1, ENO1, ETFB, GALE, GAPDH, H4C15, HNRNPM, HSPA5, HSPB1, LDHA, LGALS3, MYDGF, NANS, NAXE, NDUFS3, NPM1, OTUB1, P4HB, PCBP1, PGAM1, PSME1, RPLP0, TPI1, WARS1

Column: pone.0053855.pdf-2-Unnamed_0
Genes (13): PDIA3, PDIA6, PHGDH, PITHD1, PKM, PNPO, POLR2E, PRDX2, PSMB1, SERPINB1, SSR4, STMN1, UCHL1
